Gene lists read by software from the paper's tables and supplementary files (Rummagene). Names were converted to human gene symbols, whatever the organism studied; row order is not kept.

Genes (20): AHNAK, DDX17, DDX21, CKAP4, FARSB, SRP72, CPSF6, XRCC6, SRP68, HNRNPU, PABPC1, SYNCRIP, EIF3L, HSPA9, IGF2BP1, RPN1, EIF2AK2, HNRNPK, DDX3X, NUCLEOLIN
Column: 13567_2024_Article_1379.nxml-Table_1-Gene_symbol

Paper: PMC11430458
